Paper: PMC4459150
Gene lists read by software from the paper's tables and supplementary files (Rummagene). Names were converted to human gene symbols, whatever the organism studied; row order is not kept.

Column: srep11176.pdf-0-Protein
Genes (10): TPD52, TUBB2A, PRIM1, CASP12, TUBB, TUBA1C, TYMS, TUBB3, UBE2S, DHFR
